Source: Rummagene, which extracts columns of genes from supplementary tables. Genes are given as human symbols even where the study used another organism, and not in the table's order.

Genes (11): PTEN ZNF217 KRAS PPP2R1A TP53 SMARCA4 MET ARID1B ARID1A AKT2 ERBB2
Column: 13048_2024_Article_1359.nxml-Table_1-Gene

Paper: PMC10860311
